Source: Rummagene, which extracts columns of genes from supplementary tables. Genes are given as human symbols even where the study used another organism, and not in the table's order.

Genes (11): SLC35A1, ASB7, CYC1, BCO2, ST3GAL6, SLC35A2, SLC35B2, TRIM37, B4GALNT2, MGAT1, TM9SF2
Column: TEMI_A_2529895_SM5467.docx-0-Genes

Paper: PMC12269090
